Paper: PMC8036055
Gene lists read by software from the paper's tables and supplementary files (Rummagene). Names were converted to human gene symbols, whatever the organism studied; row order is not kept.

Column: medi-100-e25305-s005.docx-0-Table_S1_Differentially_expressed_genes_associated_with_over_survival_in_the_whole_TCGA_set
Genes (138): CCNI2, KCNMA1, KIF15, IL17RB, SNRPB, CLSPN, KIF4A, GINS1, PTTG1, ESCO2, MTFR2, RAC2, DBF4, CLDN3, AURKA, CDCA3, CCNB2, FANCA, MCM4, FAM111B, WDHD1, SGO2, NMI, ZBTB16, DNMT3B, KIF18A, RNF157, CGAS, KRT19, EZH2, EPCAM, KIF2C, YBX2, HOXC11, CASQ2, E2F1, MCM6, MTHFD1L, DNA2, HSPE1, ESM1, TYMS, IL1B, CDK2, CIP2A, ORC1, HMMR, SERPINH1, PLAU, MMP12, XRCC2, ERCC6L, CDC25B, F5, CXCL8, CENPI, DSCC1, LMNB1, MELK, PI16, C2CD4A, NUSAP1, SPC25, ANP32E, RIPK2, NFE2L3, NDC80, SP140L, CENPE, TM4SF1, MCM8, RRM2, FLNC, UBE2C, TPX2, ARHGAP11A, HOXC8, MYBL2, RBL1, E2F7, ACKR1, CCNF, MT1X, TMPO, SCARA5, DLGAP5, HELLS, PIF1, SLC26A9, MYOC, IFI6, MICB, DEPDC1, CBX3, EXO1, CXCL5, CDC7, PCLAF, MND1, HMGB3, PBK, CDCA2, STIL, H1-4, MKI67, SGO1, KIF23, MCM10, TIMELESS, IFI27, KNL1, ABRACL, PAFAH1B3, ATAD2, BUB1B, SPDL1, CDC25A, PIMREG, SINHCAF, PCNA, SLC27A2, GINS4, CCNB1, AURKB, TROAP, STMN1, MMP10, CCNA2, ATP1A2, NCAPG, TTK, PARPBP, PRIM1, KIF20A, CYRIB, CDT1, CDKN3, KNTC1
